Source: Rummagene, which extracts columns of genes from supplementary tables. Genes are given as human symbols even where the study used another organism, and not in the table's order.

Genes (6): F5, F8, ATP5PF, F2, F7, F3
Column: ijerph-17-09429.nxml--Primary_School_Teachers_n_351
Caption: The correlations between factor scores are provided in **Table 1**  Factor score correlationsF1F2F3F4F5F6F7F8High School Teachers, n = 480

Paper: PMC7765574
